Paper: PMC7564986
Source: Rummagene, which extracts columns of genes from supplementary tables. Genes are given as human symbols even where the study used another organism, and not in the table's order.

Column: cells-09-01966.nxml--ENSEMBL
Caption: our own data and found 33 DEGs common between the SN and putamen profiles (**Table 5**)  DEGs found both in the SN and putamen from PD patients and controlsP2RX7TGFB3MYOTPLGLB2OR7C1ABRDDIT4ANKRD37OR7A5AZGP1P1MTRNR2L8SNCBEDN1P2RX6ZNF500TUBB2AFUOMPPM1JGRM2MYO5BNEUROD2RAB37CD248AHNAK2SMIM10L2BDDX39BLOC101929445MAFIP
Genes (24): ZNF500, EDN1, PLGLB2, CD248, ANKRD37, DDIT4, MYO5B, SMIM10L2B, FUOM, TGFB3, MYOT, AHNAK2, RAB37, TUBB2A, NEUROD2, PPM1J, ABR, GRM2, P2RX7, SNCB, DDX39B, OR7A5, P2RX6, OR7C1
